Source: Rummagene, which extracts columns of genes from supplementary tables. Genes are given as human symbols even where the study used another organism, and not in the table's order.

Genes (81): MYG1, NAMPT, MAFB, TRAK1, FLT1, PNPT1, SIN3A, PRKAR2A, OLR1, CUTA, FAM135A, GCLC, CFL2, FMNL2, MYD88, MECP2, LDOC1, EDN1, ARL5B, CAB39L, MTHFD2, EOGT, STAT3, GNAS, STRBP, TNFAIP2, FNDC3B, JADE1, SLC27A2, ANKFY1, APAF1, JUN, THBS1, MAVS, GNA13, LAT2, TOMM20, AKR1C3, TNPO1, IL6, CTLA4, CYP2U1, CCL2, PSMG1, CAT, HK2, VCAM1, CEBPB, EIF3F, CLIC4, ARFIP2, SNTB2, ZNF207, GAPVD1, PCYOX1, GET1, SLC38A5, BCL6, RAD23B, FLNA, ATP6V1C1, PEBP1, CD36, DPP7, SOCS1, PLAUR, MSI2, TNFRSF10A, TMT1A, PALLD, MATR3, FAM177A1, JUNB, MEST, B4GALT1, ICAM1, GLIPR1, CXCL8, ALDH5A1, PAPOLA, BACH1
Column: pone.0162244.s004.docx-0-Target_Gene
Caption: part of the hsa-miR-155 targetome during experimental in vivo human RV infection (presented in **S4 Table**)  hsa-mir-155 Targetome in experimental in vivo human rhinovirus infection.(DOCX)  Click here for additional data file

Paper: PMC5028059
